Source: Rummagene, which extracts columns of genes from supplementary tables. Genes are given as human symbols even where the study used another organism, and not in the table's order.

Genes (8): C12orf57, C2, C3, C4A, C5, C6, C7, C9
Column: cjh-36-10-814.nxml--单位编号
Caption: 3．比对样本CF再确认的统计学分析：CF再确认的通过标准沿用CF确认的标准，即偏倚在±1.4倍以内并且95％可信区间介于±6倍。如**表1**  达到转换系数(CF)再确认标准的10家单位统计学分析结果C1C2C3C4C5C6C7C8C9C10

Paper: PMC7364945
